Paper: PMC8441202
Gene lists read by software from the paper's tables and supplementary files (Rummagene). Names were converted to human gene symbols, whatever the organism studied; row order is not kept.

Column: mmc1.xlsx-Table_S1-Gene_Symbol; mmc1.xlsx-Table_S2-Gene_Symbol
Caption: Multimedia component 1
Genes (184): AAAS, AARS2, ABCD3, ABCE1, ACAD8, ACAP2, ACOT7, ACOT8, ADH5, AGPAT2, AIP, ALDH16A1, ALG1, ALG11, ALG3, APH1B, ARHGEF1, ARL6IP1, ARPC1A, ARRB1, ATG9A, ATL3, BAG6, CD63, CD74, CDIPT, CDK6, CEPT1, CERS2, CHORDC1, CISD2, CKAP4, CMPK1, COQ8A, COQ8B, CPNE2, CPT1A, CYB5B, CYBA, DEGS1, DKC1, DNAJC1, DNAJC11, DNAJC7, DNM1L, DSTN, DYNC1LI1, ECHS1, EI24, EIF6, ENDOD1, ESYT2, FAR2, FBXL20, FDFT1, FHL1, GATD3, GCLC, GCLM, GIMAP2, GMPS, GPAT4, GRAMD4, GRK2, GSDME, HACD3, HAT1, HAUS4, HDAC2, HSDL1, HSDL2, ICMT, IKBIP, IKBKB, ILKAP, IPO4, ITGB7, ITM2B, KEAP1, LACC1, LAPTM5, LPCAT2, LRRC8C, LYPLA2, MAT2A, MBNL2, MBOAT7, MRPL37, MTHFD1L, NANS, NAT14, NCEH1, NDC1, NDUFB1, NDUFS7, NEK9, NELFB, NIPSNAP1, NIPSNAP2, NISCH, NIT2, NR3C1, NUP62, OSBPL8, PBXIP1, PCM1, PCYT1A, PEX11B, PHF5A, PHGDH, PINLYP, PIP4P1, PLD4, PLIN2, PML, PMPCB, POLDIP2, POLR2B, PPP3CA, PRAF2, PRKAR1A, PTRH2, RANGAP1, RBBP7, RBMXL1, RDH10, REEP5, RETSAT, RFT1, RMDN3, RPS6KA1, RRP12, RUSF1, RXRA, SAMM50, SARS2, SCARB1, SELENON, SERPINB8, SLAMF8, SLC23A2, SLC25A10, SLC25A20, SLC27A1, SLC27A3, SLC35B2, SLC67A1, SLC6A6, SMARCA5, SOAT1, SP110, SPTLC2, SRD5A3, STAT3, STING1, SUN1, TAPBP, TAPT1, TDO2, TIAL1, TLR2, TMED1, TMEM126A, TMEM205, TMEM214, TMEM41B, TMEM68, TMPO, TMPPE, TMT1B, TOR4A, TPCN1, TRABD, TRIM13, TRIM25, TSPO, TYROBP, U2AF1, UBA7, UBAC2, VAMP3, VKORC1L1, WDR43, YIF1A
